Paper: PMC8498718
Gene lists read by software from the paper's tables and supplementary files (Rummagene). Names were converted to human gene symbols, whatever the organism studied; row order is not kept.

Column: mmc1.xlsx-RNA_Seq_expressionValues_txt-P_0_05_gene; mmc1.xlsx-45_RNA_expression-Supplementary_Table_1
Caption: Multimedia component 1
Genes (40): RASA4B, TCEAL3, CHRM3, STUM, LRP2BP, SELENOW, GALR1, GSTM2, TTC38, WDR97, WFS1, UVSSA, RGL4, GCG, CDH13, PDGFA, DISP2, B3GALT5, NKX2-2, PLEKHD1, NFE2L3, NAIP, S1PR3, ACP6, TMC3, DNAH1, CHML, MGAT5B, CRYBB2, TVP23C, MALL, NANOG, GPRC5A, NPFFR1, CHMP2B, SRMS, SLC6A20, CHST5, CEP43, CDH12

Column: mmc1.xlsx-RNA_Seq_expressionValues_txt-P_0_05_gene_1
Caption: Multimedia component 1
Genes (41): TTC38, GPRC5A, CHMP2B, TCEAL3, STUM, CHRM3, DNAH1, CHST5, NPFFR1, NANOG, MALL, ACP6, S1PR3, GSTM2, DISP2, MGAT5B, TVP23C, GCG, SLC6A20, RASA4B, UVSSA, CDH13, LRP2BP, CEP43, NKX2-2, CDH12, CRYBB2, PDGFA, NAIP, WDR97, B3GALT5, SRMS, FYN, CHML, GALR1, WFS1, PLEKHD1, SELENOW, NFE2L3, RGL4, TMC3

Column: mmc1.xlsx-RNA_Seq_expressionValues_txt-W_1
Caption: Multimedia component 1
Genes (38): GALR1, LRP2BP, SLC6A20, NANOG, CDH12, PDGFA, NPFFR1, TTC38, TVP23C, MGAT5B, S1PR3, DNAH1, SRMS, UVSSA, GSTM2, CHRM3, RASA4B, GCG, NAIP, ACP6, TCEAL3, GPRC5A, WDR97, MALL, CEP43, NKX2-2, PLEKHD1, B3GALT5, CRYBB2, CHMP2B, WFS1, NFE2L3, CDH13, CHST5, DISP2, TMC3, RGL4, CHML
